Paper: PMC8437376 (part 12 of 14)
Source: Rummagene, which extracts columns of genes from supplementary tables. Genes are given as human symbols even where the study used another organism, and not in the table's order.

Column: NIHMS1737338-supplement-9.xlsx-P05P06-Ensembl_Gene_ID
Caption: yielding sets of differentially expressed genes (DEGs) and DEIs (STAR Methods; Tables S2 and **S3**)
Genes (1462): VCAN, GALE, SPRING1, IDH3B, DVL3, UAP1, GAS2L1, IP6K1, ATIC, CTTNBP2NL, TCF12, ARL17A, EDNRB, CYRIB, SH3BP5, IGFBPL1, H1-10, SLC25A23, SERBP1, LDOC1, HIPK1, BAG6, CLU, CENPV, LRRC58, UFL1, DNMT3A, LINGO3, JPT2, ELK1, UBA6, THBS1, CCDC102B, DDX6, RPL13A, PCGF5, KIF20A, DYNC1I2, SYT11, NAPRT, ENC1, CA8, EMC1, NOC2L, HNRNPA2B1, SERF1A, PKM, MNDA, LYRM7, PPP1R15A, TMEM278, PSMG2, FAM131B, TMEM106B, FBXL14, TRMT112, STARD3NL, CCAR1, KLC1, RMDN3, PRKAR2A, WIPF2, PRRC2A, NOLC1, RPS23, PHF14, RAB11FIP1, GTF2A1, DGKH, BCL2, TBCA, C14orf132, CAPNS1, NPEPPS, HLA-A, CADPS, FCN1, SERHL2, GLUD1, SYNPO, ICAM3, NDP, COL2A1, MAPK12, SNRPA, ARID1A, GAL3ST4, KRR1, HMGB1, RBM12B, JAM2, PNMA6A, AUTS2, TRIM47, RNF4, RASGRP2, HBA2, HMGB3, RFTN2, GNAO1, MYO7B, CFAP418, WIPI2, SNRNP70, ATP6V0E2, ZNF251, SGK1, TLCD3B, ZFTA, GRID2, DMAC2, SELENOF, TUBB, ATP5F1C, SMG1, XPOT, HNRNPH1, ARHGAP12, SCRG1, ANO3, OGT, CDC50A, B4GALT2, TBC1D15, YEATS4, MFN1, PSMF1, SQLE, NKX2-2, ZSWIM6, QRSL1, PTTG1, SNAI3, RPLP1, KIAA0930, RGCC, IFI27L1, BHLHE23, LIMK1, VPS37B, FARP1, TMEM54, SLC1A3, ERGIC3, ZNF74, GPR137B, EIF2S1, STAU2, DBN1, PURB, CDH2, UBL3, MAP7D1, IGIP, CHLSN, GAB1, DCX, CANX, DSEL, SRGN, ZEB1, PTBP2, E2F6, ZNF697, PFN2, EIF1AY, SMARCA4, OR7D2, LRRC3B, SLC2A12, CCT7, TMTC4, CD59, KLF9, BASP1, E2F2, MBNL2, MSH3, CRLF3, MAPK8, HYDIN, SLC35G2, HLA-DQA1, ZFP36L1, ZFAND2A, CALM3, SH3KBP1, IFT38, RAB3B, SLC7A10, TNS3, OCLN, IL2RG, ECEL1, CHFR, DRAP1, ZNF273, ALDH9A1, DNAJC6, BUD23, TOR1AIP1, ZNF618, MSN, LSM4, SLAIN1, PRKAA1, MARCHF4, DDT, ULK4, BSDC1, SCAMP5, RAP2B, RNF130, GJB2, SIPA1, RPL30, SKP1, DRC11, TPP2, PLXDC2, B2M, CFDP1, THOC3, NUDCD3, GMPR2, HEMGN, RGS3, MRPL41, TTR, ATP5F1E, COQ5, CCNA2, C6orf89, ABHD17C, ARMC6, GRK5, TRA2B, MXI1, JPT1, CRTAP, HR, CD38, NPIPB2, KCNJ16, PPP6C, CADM1, DNPH1, RAP1B, DNAJC9, STAB1, CAV2, CNOT6, SOX8, TRIM35, ADAM9, ZNF555, BBIP1, KHDRBS2, CBX2, NAP1L1, SCARA5, EEF1A1, ORC4, GLIPR1L2, H2AZ1, C20orf96, DYNLT1, SSR1, COLGALT2, ZNF263, RPS20, RARS2, RAB11A, IGF2, EFCAB14, BMPR1B, ZNF852, SVIL, TRAK1, GET1, CNIH2, PEG3, NAT14, UBAC1, MAGED4B, UBE2J2, UBAC2, ANKS1A, SUMF1, ZCCHC24, PRCC, MFF, NSD3, MAGED4, TAPBP, RABGAP1, CHST7, NCOR1, RANBP1, APPL1, MLX, EIF3H, LRRC37A2, MORF4L1, ENDOG, PROB1, KRABD1, MYL5, COMMD2, MAP4K4, C1QBP, NUDT3, ANKRD36B, MYBL2, RYR1, CSNK2A1, MAP1B, PDE4A, CACNB3, TPM3, RPS25, F11R, RTBDN, LTBP3, TMEM50B, AACS, FOXN2, MEX3A, HNMT, TUBB4B, PRMT2, IMPA1, ZMYND19, RAB3C, MCM4, TMEM41A, LGR6, TGFBR1, FXYD1, PPP4C, MYT1L, ZNF197, ANXA1, DPF1, S100A8, MRPL18, RPL17, CCDC47, SLC1A6, GOSR2, MGST3, LINS1, LBH, EIF4G1, NUSAP1, COG5, MECP2, SNU13, ERI3, CELF1, ACVR2B, SPIDR, BCOR, SERPINF1, CYBB, ENAH, IFI44L, MSX1, GSTP1, RPL11, ACTC1, TMBIM4, MAT2A, PLCXD1, DUS3L, MDM2, ARF6, LAPTM5, EOMES, NTS, RPL26, ABCC1, P2RY12, SFRP2, AK7, UBE2C, NES, RBM43, GDAP1L1, NUP93, ZNF423, ADD1, PIKFYVE, LMBRD1, MTUS1, FIGN, DNER, FUT9, MVB12B, FREM2, SNF8, RPLP0, NOVA1, PPP3CB, GREM1, SF3A3, TMEM132A, ZNF124, PDCD6, RPS10-NUDT3, NEK4, RHBDL1, RPS19, ABL1, RUSC2, PCBP2, GBX2, STX6, DBT, KPNA6, PTDSS2, TRIM25, MAGEE2, COL3A1, GPR173, SCUBE2, EIF5, CTDSP2, ANKRD50, FRG1, UPK3BL1, HNRNPU, VASH2, DHX40, NUDT21, HEPACAM, SEPTIN11, CFL1, SERF2, OGN, GNA11, GABRA4, RGS12, PFDN2, PRODH, CDH20, SGK3, HOOK3, ADRB2, PTPRZ1, CSRNP2, MTSS2, EIF4EBP1, DEK, MRTFB, ZNF639, GPR137, ATP1B3, TSPAN12, ITGB1BP1, STK17B, ATG2B, SLC27A1, LIMS2, ST3GAL5, MSANTD3, CAND1, CD248, GOLT1B, PDE12, APBB1IP, CHPF, TMEM9B, SORCS1, SMARCA5, GPD1, KLF3, TMX3, UQCRHL, NDUFB6, PTPRG, HNRNPDL, PPP2R2B, SOX10, NAA10, MBTPS1, CIAO1, CRMP1, MCC, HSDL1, FRS2, C1orf53, IRGQ, ZDHHC18, B4GALT6, FYN, MRPL42, MORF4L2, ATP9A, RBBP4, LCMT1, RAP1GDS1, TET3, TMED3, GNAI2, RAB5A, ZNF121, IPO8, IRF3, RNF13, MRPL23, NCAM1, DMTN, ADGRB3, ADD2, ZBED4, MARK1, ORC1, VGLL4, PLD5, HLA-E, CCSER2, PTPRS, H3C14, ASPM, RBM14, C1QTNF3, ARHGEF6, IGF1R, PDCD11, PLA2G5, PPP2R5A, CFAP74, TSPAN3, DTX3, IGF2BP2, COL4A1, TNFRSF19, ACTB, SIGLEC8, CDCA5, ACVR2A, ARHGAP31, ATG10, LRRC41, GSN, BZW2, IER3, VAMP4, VTI1A, ZNF677, DMD, METRN, VPS26B, TMEM255A, TRIM22, ACER3, CABCOCO1, ZNF526, BCAN, NRP1, MKRN3, ATCAY, WBP1L, ARG2, TINF2, SPATA31H1, NFATC2IP, FAM168A, BACH2, FAM32A, CTNND1, MAPT, TJP2, RPS27A, AGFG1, RHPN2, POLR2G, NPIPA8, SPECC1, SCUBE1, PNPLA8, PRDX3, CST7, PNMA8A, LMLN, RELA, SNRPB2, SNRPD2, SIAH3, RPL28, DPP8, NKAIN1, NSG2, SGCB, HRNR, HBG1, SEC24C, CTSB, DCTN5, ZNF280D, HSPA4L, ATN1, CDO1, ZBTB39, AKAP13, LNPEP, NELFCD, RBIS, ATXN7L3B, KRT18, PPP2R3A, PLAG1, FBXL4, ELANE, ZNF880, SUGP2, ZUP1, KIDINS220, AARS2, SIGIRR, OAZ1, SEPTIN7, ZNF24, POLI, PPM1G, ABRACL, P3H3, TTC27, TNPO3, ZFHX4, PLXNA2, SORBS2, OTUD6B, SMARCC1, TRAPPC2, YWHAB, LCAT, DDX3X, CTBP1, MTR, VPS35, SLA, MCCC2, EGLN2, SLC3A2, SLC30A9, CRYL1, CIB2, GPM6A, ULK3, ZBTB17, ADORA2B, PHGDH, POLR1A, COX16, CTSS, UTY, NOP53, ZNF83, CYCS, HNRNPC, TAMM41, LENG8, ATP2A3, PTN, FAT4, RAB11FIP2, TARBP1, PEBP4, MACO1, LIMCH1, CYTH2, RMND5B, GUCY1B1, IRS4, CBX5, TMEM62, U2AF1, POLR2J2, DEFA1, ZBTB12, WAC, SLC6A1, GLDC, NOTCH2, C1orf21, SCAPER, BMF, NAAA, FDFT1, GOLM1, EIF5A2, YKT6, BCHE, PDE4DIP, SPINDOC, RBM39, WDR18, TTC7B, C5orf15, CBFA2T2, TAOK3, ALDH6A1, BMP8B, USP33, RB1, RRP1B, TTL, HMG20A, RASA4B, SAMD1, JRK, C8orf33, THAP12, SLC44A1, STK40, NFIB, APEX1, CHMP3, SLC39A3, TAX1BP3, GM2A, SKA2, SELENOW, HMGA2, VDAC2, AGAP1, ITGAV, BNIP3L, DPYSL3, MTARC2, GRIN3A, RARRES2, BLTP2, MYCL, IPO5, PREPL, MPC1, CCT6A, MYO10, LZTS1, TPGS2, PARD6G, IK, MATR3, FHL1, TMBIM6, TARDBP, DHFR, TTC19, SLC60A1, GRIA2, NTSR2, NUDT4, CMTM5, SFPQ, DEFA4, ZNF10, APP, STXBP3, HNRNPUL1, MAN1A2, MTSS1, DYNC1H1, TAFA2, DLG5, CNOT1, SLC40A1, CAPZA2, GRIP1, CLMP, DNMT3B, ZKSCAN2, RAN, UMAD1, CD82, CADM3, TEX261, GPR21, TRAM2, C9orf78, SSBP3, EIF1B, RCOR2, STRADA, SLC4A4, SLC15A2, USP49, CRK, RAB31, FBN2, IRAK3, YIPF5, DYRK1A, FZD8, PPP2R2D, MMD, NUTM2E, C10orf143, NEUROD4, ORMDL3, ELAVL1, PRKD1, TAF9B, PLEKHO1, C1QL1, FAM167A, ZNF48, SERINC3, NPIPA3, AURKAIP1, KDM2B, EIF3M, CHAD, NPIPB15, ACSF2, CROT, TUBA1A, PGRMC2, SAT2, NEO1, DPY19L4, DPPA4, S1PR1, KAT2B, RNF24, BDP1, PWP1, CD9, SLC5A5, FAM53B, MOCS2, SLC25A6, KCNJ10, TMEM145, GOLGA8B, SUB1, IL33, DBX2, ST8SIA2, HOMER3, EIF4A1, TCP1, TMEM8B, IQCK, RBFOX2, ZC3H7B, DTNA, ANKRD18A, ADGRG1, FTO, NMRK1, CYB5R1, NPIPA5, ENSA, PCMT1, THRA, ANOS1, FLRT2, DCTN4, RDH11, IL27RA, SLC25A48, PDAP1, IGF2BP1, SH3BP4, PPP1R14B, ABCB9, HLA-B, RPL27A, CDT1, DPP7, DHX36, PRRG3, RAB14, AQP5, GNL2, ANKRD12, KDM5D, NPAS3, LZIC, MAML3, HAPLN1, P2RX7, EPHB2, RAB8B, KHDC1, DNASE2, FUZ, ZPR1, APBA2, CREB3, DYNC1I1, HSPB1, TSNAX, SNX32, DZIP1, TPM2, MAP3K9, RPS13, TUBA1C, NEUROG1, PRKAR1A, IFI27, PTMA, SLC16A1, KCNQ2, UBE2M, TTC3, PIK3R2, CDIPT, NETO2, GNG12, SERPINB6, IL10RB, SON, PITPNA, EI24, CTNNA1, KLHL12, ATP6AP2, NSD2, GNB2, SLC13A4, OBSL1, PDLIM3, CTNNB1, MPDU1, ABCG2, TMSB10, B4GALT3, PPP1R18, XPR1, QKI, HSP90AA1, ZNF783, NONO, MEMO1, RGN, ETFRF1, FBL, ELOB, CKAP4, HIKESHI, PPFIA2, HDAC2, SLC25A40, RPL22L1, RETREG2, RPS17, EVL, CAMK2N1, TRIM65, TMEM14B, ARHGEF12, TSLIG3B, WDR73, ZNF354C, KPNA5, STMN1, TMEM128, SEMA3A, C2orf68, CBX1, CDR2, SLC9A9, TIMP4, EGLN3, STRBP, NCAPD2, MZT2A, OLFM1, PAPOLG, ZNF512, SIRPA, HNRNPL, NOL4L, ATP5MC2, DDR1, EHMT1, A2M, EIF4E, MED13, ALKBH7, LAMTOR1, MYEF2, ZNF730, ZNF638, MPC2, ZNRF1, SRI, NENF, RAB18, ALDOC, PARP4, TIMM17B, YIPF6, ZFP14, GID8, ARPP21, LTF, SULT1B1, DNAJC15, ARL6IP4, PLD4, NUDT15, LASP1, ABAT, NUP210, SLC35E2B, MED12L, ZNF451, CHCHD7, FLT1, SRRM4, TTYH1, EIF4G2, JMJD6, DNAH5, STRN4, SCG3, EIF6, HP1BP3, KXD1, XRN2, ESPL1, SLC25A4, NREP, NFYA, PON2, MUC20, SLC11A2, GBP4, PFKFB3, ARL8B, MRGBP, DUSP22, GRM2, TSPAN13, CSDE1, EIF3C, LIN7A, RRM2, LIN28B, TRRAP, ANP32A, MT1E, CHTF8, SLCO5A1, SOX9, NPIPA7, PAFAH1B1, LSM14B, RBM25, METAP2, MEAF6, MLC1, GPC2, AKT1, PLXND1, COL4A6, ITM2B, LHPP, MAPKAPK2, DLL3, AGBL5, CTNNA2, TMEM120A, PCLO, GPX4, ZNF91, ZBTB5, IMMT, LARS1, DDTL, PCBP3, AKAP9, AHSP, CHDH, ARHGAP11A, H2BC5, ASAH1, LPCAT3, GLRX5, BCKDHB, FRAS1, SNRNP27, SH3YL1, CXCR4, PPP1CB, SYNCRIP, ECE1, EIF3J, DLG2, EPB42, GGPS1, ZNF689, STIMATE, RPS15, SFT2D1, MACROH2A2, GINM1, KLHL36, SESN3, KCNT1, MAP1S, PLAGL2, GMIP, P2RX5, NPIPA2, CHRNA5, COL9A3, EHBP1L1, PIK3C2A, GABARAP, DSP, GABARAPL2, QSOX1, RPL10, NKIRAS2, FAT3, USP3, ZNF71, SHB, NXT2, FAM53C, RASA4, PGD, SOCS6, LRRC3, SLC2A1, S100A9, FIBP, GPER1, ANXA5, PLS3, RPL6, SRP72, PIMREG, ARHGEF3, SURF6, PLP2, PJA2, KATNB1, MMP25, SYNE1, UBE2I, GPM6B, KDM5B, ARMCX2, MAP7, GCC1, NOP58, CDK5R1, SMURF2, YWHAZ, RPL8, KANSL2, ANAPC2, NPIPA9, NCKAP5, PCDHGC3, COBLL1, MAPRE1, TM9SF2, PIK3R3, USP4, HLA-DQB1, OSBPL5, CDC123, SOX11, ZC3H8, H3C15, MRNIP, SELL, SEMA6A, COPS8, ZNG1E, PEA15, PPP4R2, EMC2, FA2H, RACK1, MED14, ATP10B, RAD54L2, DNAL1, MAB21L2, RPLP2, BRWD3, IGF2BP3, SGPP1, ILF2, CCNL2, NR1D2, PM20D2, RPS2, TMED10, PCM1, SEMA3C, BICD2, LPIN2, MAP3K5, MAP6, DNAL4, C3, SESTD1, GARS1, DDX56, ARL4D, EBNA1BP2, SOCS3, MAGED1, CUL5, SATB1, RPL38, PRCP, NPIPB4, GEMIN5, SVOP, SET, STAT1, CD52, SH3BP2, FBXO45, ALDH1L1, EIF3L, ZDHHC11, PTOV1, HDLBP, RPL14, GADD45G, FBLN1, RPS3, STRN, MACROH2A1, CYP1B1, CLIC4, GATM, CLCN3, NNAT, LAMC3, SRSF1, CNBP, FGF7, LMO7, PLEKHA3, CNIH1, HAS3, PDGFRL, SDCCAG8, ERICH1, ATP2A2, FAM120C, PTBP1, MAP3K13, NBPF20, SEC61B, UBC, KIFAP3, NAA40, CS, XRN1, BCAP29, HSPA2, FOXD4, ZZZ3, OSR1, SH3BP5L, PPP3R1, ERV3-1, XPO5, GNG2, DLC1, S100A12, HSPA13, LRRFIP2, RPL9, PRELID3B, MTCL3, ANKMY2, GNAQ, ZFHX2, ASTN1, UBB, RAB29, CKAP5, ZSCAN20, GPS1, CTSO, TXNL1, WDR12, PDGFRA, LIG3, ATP1A2, TMEM47, VAPA, FCGR3B, TRIM33, TAP2, SMU1, SSR2, COL6A3, RPL31, CHCHD5, SMPD1, VPS53, SEPTIN3, ZNF655, FAM81A, GPR155, NARF, HLA-DRB1, LYZ, DHRS1, UBE2V1, NIPSNAP2, TERF2, FAM220A, CASK, AGPAT1, METTL2B, GDAP1, MAP2, SPTSSA, ACOX1, LDAH, TMEM119, RBPJ, ST8SIA1, BTBD17, ACO1, CEBPZOS, SANBR, FGD1, CPSF6, SLC39A6, TMX2, SLC25A51, BCAS2, PEG10, DENND4C, HLA-C, TRAF7, LRRN2, SSH2, RPL19, NDUFB4, DAG1, PXDC1, HAX1, RPL37, NDUFS3, CYP4V2, PURA, TIGD6, SPATA6, COL18A1, RLF, FLNA, ANXA6, HEG1, SVBP, SSBP2, HNRNPA1, FUT8, SNED1, PSMG4, ABCD2, NOTCH3, NUBP2, TCF20, RPL13, CLN5, ZNF154, C1orf216, ARPP19, TAGLN3, TERF2IP, UEVLD, RNF10, ARL17B, KDSR, STK39, SLX4IP, DGCR6L, XRCC1, VCL, ABI2, HES1, SNX19, GDAP2, NCAN, CFAP36, FSTL1, OTX2, CELSR1, ANXA11, DCTN2, SOHLH2, EPHA3, ZDHHC14, NUAK1, USO1, NRDC, SERPINH1, NARS1, PSEN1, SALL2, CCDC124, ATP6V1G1, LRIG1, GLDN, P2RY1, CAPZA1, SBF1, ZNF43, DPYSL4, ZFP36L2, DEFA3, TES, PELP1, BCAS1, TIMM13, CNDP2, KIF3C, ZNF649, SLC20A2, CEND1, PPT1, PCDHGA10, NMD3, INHBB, BTF3L4, QARS1, AGPAT5, PTCD3, MT1M, DCLK1, MED28, SOAT1, MAGED2, PLPP3, PSAT1, HLA-DRB5, ZNF532, SBK1, TRAPPC1, MTDH, GCSH, PTGER1, BRD2, WWP2, CLDN10, RPL4, CABLES2, PPP1R2, KIRREL1, PRPF6, PROKR1, EEF1G

Column: NIHMS1737338-supplement-9.xlsx-P10P11-Gene_Symbol
Caption: yielding sets of differentially expressed genes (DEGs) and DEIs (STAR Methods; Tables S2 and **S3**)
Genes (2105): BORCS7, MAP4K4, ZCCHC12, MIER3, BRSK2, ASIC3, MORF4L1, CTDSP2, KIF1A, EID1, ELAPOR1, SNCA, RPL11, C1orf162, NT5C3B, PRKAR1A, DLGAP1, KCNQ2, UBE2J2, MADD, EPHA6, PHACTR3, CTR9, CHST7, MIDN, IFT38, KLHL2, TMEM198, SNRNP27, PLEKHG3, NUCB1, CPNE6, PCGF3, U2AF1, MTG2, RGN, SLC2A1, PCDHGB4, ZNF592, TET3, ACSL1, ERV3-1, NCOA2, DLG4, LHFPL4, GCN1, CDH5, ROBO2, SULT1A1, NDUFS5, TDRD9, SLC39A1, RIC8B, GAREM2, KLHL7, ACAD8, EIF2B2, DCLK2, HSD17B8, DDB1, FPGT, MAGED4, ING1, DNAL4, SH3GLB2, DNM1L, PFKFB2, WNT7A, RASA3, CCDC6, ACACA, NDUFB1, MDH2, AFG1L, ARHGEF3, CKB, ADGRB2, HLA-DQB1, PLCXD1, CHMP4A, LSM10, SLC35E3, TMEM237, DYSF, CELSR2, PTMA, CTIF, TP53TG3C, ARRDC3, GNB1, FNDC3B, POM121C, ZSWIM5, ACSF3, CTNND1, BNIP3, MEX3D, PGR, CYB5D1, RPS15, CAT, CIRBP, NKIRAS2, GAS7, XPNPEP3, C17orf75, ELP4, AKT2, ZNF462, USP39, AKAP17A, FANCG, XPA, EIF3J, TSLIG2, ARHGEF2, LAMTOR4, IL20RA, SLITRK4, PPIC, HSPE1, DNAJB4, POMT2, CARS1, XRCC5, ZYX, INHA, SCN2A, CXADR, COMMD7, ZNF112, NLRP1, LTF, DNAJB6, ROGDI, ARL4D, HLA-DQA1, NLGN4Y, KMT5A, APIP, TUBG1, RPS26, HNRNPH3, SPTBN2, CCNYL1, TTF1, SFPQ, PTPN20, DDX17, TRIB2, NARS2, XXYLT1, CDC42, CEP89, OCIAD1, SOX18, ZNF444, APH1A, NRDE2, ZNF790, ELOC, MAN2B2, FERMT2, TFRC, MRPS28, OGFOD3, COX20, CES4A, MEX3C, P4HTM, DCPH1, R3HCC1, PKM, CCZ1B, SEMA4C, PDE2A, EEF1B2, ERBIN, TIAM1, CC2D2A, HLA-B, LYRM1, HMG20A, NARS1, BTAF1, FBXO11, MAFF, PPP6C, SRGAP2, HNRNPC, DOP1B, TIE1, ZNF621, PDLIM3, CERS5, KIF21B, SBF2, RPF2, PTPN5, CCDC57, ZNF623, PPP4R2, PLP1, MARCHF6, CSRNP2, MAPRE2, ANKRD17, SYT11, TMED5, ZFP28, CHURC1, AEBP2, ANKRD12, NSUN6, MAZ, SFRP5, NFIL3, RNPEPL1, DACH2, RESP18, HES5, KPNA2, USP15, DCAF13, CNTFR, SEPTIN7, BRD4, SLF1, TOLLIP, B3GALNT1, ZNF197, MASP2, RBSN, DCAF5, PRMT7, ABLIM1, AP3M1, VAPA, ARMC6, CCT4, NFIX, KPNA5, TMEM106C, GPRC5B, THAP8, GRM8, TCF3, DHRS12, PNMA1, CDC6, CELF1, KRT222, DDR2, PTPN12, MPV17L, CLEC3B, MCM5, SH3RF3, FCGBP, SLC25A3, PPP1R18, LRP1, EFTUD2, PLEKHG5, RIDA, POLR2E, ADD2, COA6, IRF2BP2, EIF1AY, EPB41L5, HDIP1, DYRK1B, ENOX1, JRK, CD164, TRIM16, ADIPOR1, RBBP7, EIF3M, NDUFS1, IFT27, COPB1, STRBP, MLLT1, SPG7, DMRTA1, FKBP9, TMEM144, GLRA2, HINFP, GRIN2B, ILF3, RUBCN, MAP4, UNC13B, NISCH, NEFM, RPS10, STX5, ZNF91, PISD, COL3A1, DDX5, ZEB1, AMACR, DHX8, AP3S1, GLRB, SNX3, H1-2, GABARAPL1, PPP4R3B, ESS2, HMGCL, TBC1D1, PARK7, EIF3K, PGAM1, ANAPC16, RPL37, DDX55, MTX1, PSMA7, RPL7, PDIA6, ZNF280D, CDC25A, FOXK1, PRRC1, PPFIA3, BLOC1S6, FOLH1, DNMT3A, GATD3, ZBTB12, CA11, AASDHPPT, SEC31A, SRSF9, RPAP2, KIF6, TTC3, RBM45, PLEKHB2, SNU13, BAG6, CYP20A1, EXOC7, MRPL33, SHISA5, KIFBP, RPL4, RAB11FIP5, PAPOLG, TSPYL5, WASF3, NEMP1, CACNA1H, FKBP14, RPL15, ALDOA, HMGXB3, GLS, WDR45B, UBE2E3, MGAT4B, ZNF610, TMEM123, CCDC127, NPIPA7, TTR, MPZL1, PTBP2, DOCK5, RPL14, LRRC26, RPL10, DLST, ELP5, PATJ, ESAM, ZNF483, TMEM14C, DNAJC3, UBR7, PCDHGA11, MRPL32, THRAP3, MPZL2, DDX28, SNRNP70, TSPYL2, ZCRB1, DZIP3, B4GALT3, HS2ST1, SRSF6, TNC, SERF1B, PLXNA1, PDLIM4, STMN1, LSG1, SEC63, NOXA1, ACOT1, SRSF1, SLC3A2, ARPP19, MANEAL, CHML, ACTL6A, GNAI1, PDSS2, UBA6, ZSWIM8, SDR39U1, RNF114, ATP5PB, DNAJB5, WNK2, RPL22, MBD1, TBC1D30, NARF, PRELID1, MFF, PDCD10, WDFY1, MZT2B, MECR, SELENOP, LYSET, DNAAF9, FTSJ3, SNX33, TUBGCP6, RPRD1A, IER5, SENP6, TBC1D17, HEYL, RNF8, CARHSP1, SAFB2, NAPRT, ARLN, PPIL3, BOLA2, DPYSL4, ACSL3, LUC7L, CFAP61, HNRNPU, HMGB2, RAB11A, RPS3, NDUFS4, RAP1A, MAPK8IP3, EPS15L1, TRAM2, CAPG, SLC1A4, LARP6, MOBP, TSKU, GRIN2C, CBX5, NAB1, EIF3C, RAB3IP, KLC1, EPHB4, IFNLR1, CADM1, HNRNPA1, DHX36, FZD2, GALNT2, BAD, ZNF552, COQ5, MAN1B1, ZNF616, CHAC2, YARS1, ZBTB10, NCS1, HNRNPDL, USP8, SERPING1, HSD17B4, WDR55, DDX23, GATAD2A, STIMATE, GNG4, GPRASP2, UGDH, CDC123, STX4, RPS7, CD2BP2, PHF14, NEK4, RSRP1, NCBP1, FAAH2, SMIM7, DDX60, INTS3, HMGB1, RBM12, TNS1, RHOBTB1, STRAP, SETD3, GNA11, NCOR1, THNSL2, SLC30A5, HSD11B1, WDR59, OLA1, RCC1L, NOMO1, SLFN5, RPL3, DNAJB11, SUMO1, MICAL1, PCDHGA10, FAHD1, RPS3A, SENP1, ARL3, EXT1, CD34, CDC23, LAMA5, TOMM40, BIRC2, PDIA3, SGIP1, SMIM26, MYC, STARD9, DIS3, POLR2J, ANKRD30BL, ALDH9A1, KHSRP, RHOXF1, RPL41, KIFC3, C1orf198, CENPV, SAMD14, TCTN2, TPM4, SPRED2, SNF8, UCHL1, SLC14A1, KLHL22, MSL3, IFT46, AGMO, RPL8, TMX4, SPRED1, MAP6, NRM, RNF121, MLLT3, LDAH, EPB41L1, ATF2, APP, HSPA9, LGI3, G3BP2, FRG1, ARHGAP21, CINP, FLT1, SMN2, MEDAG, SMC3, TTC21B, HCFC1, ATOSA, TARBP1, MBOAT2, FNBP1L, CDIP1, ID2, SERPINH1, SPOCK2, DCTPP1, SAR1A, ARL2BP, STRN4, IMPACT, ZNF331, CMC1, TMOD3, ENTPD5, FGF7, DOC2B, DOC2A, ATF6B, VAT1, NOL12, GSTK1, CUTA, APLNR, FAM221A, BMERB1, DEFA3, XPO7, PPIB, ENG, RPS6KA2, CHGA, CLSTN3, GABRG2, ACVR1B, FAM241B, PSMA5, SKIL, PREP, NOVA2, COPZ1, WDR47, PLEKHA8, UHRF2, LYPLA1, VASH2, SUGP2, MRPS2, POLQ, OTUD4, ALDH6A1, KCNA3, PPP1R14B, HEATR3, SLC7A1, SERTAD1, ANXA4, GRAMD2B, DIXDC1, CACTIN, CSGALNACT1, RPS9, IDH1, SERPINB1, FKBP4, CDC37L1, MT1H, TSC22D2, CYTL1, WNT3, SLC2A12, ADD1, GPC1, TFPI, SKIC3, AZGP1, CASTOR2, MTREX, GSTM5, FOSB, HAT1, SLC35C1, KRT18, PREB, INTS8, ZKSCAN1, LRP5, FBN3, C22orf39, SNAPC3, VPS37C, STAR, PLOD3, CCDC22, GLOD4, POLR2J2, CUL3, TOR1AIP2, RABIF, P4HA1, SEC61A1, NKRF, MYCBP2, MCL1, SRARP, MAPKAPK5, CNIH1, CXorf38, PDE11A, VPS11, TRAF1, LYRM2, PIGG, INO80, CTNND2, MTCL3, FOXD4, PAQR4, EMC9, MTA3, COQ4, LRRC59, GPR137, KIT, L3MBTL1, PML, TMED9, CSDE1, DRG2, FAM89B, THAP2, EIF3A, NDRG4, TXNDC12, CCNL2, EML1, EXOSC4, IRS2, ZNF672, TRAPPC8, RANBP6, PEX26, ZNF292, HTRA3, NAMPT, TXNDC16, NPIPB4, SBF1, AHSA1, KDR, DRC4, TAF7, NDUFB5, PTDSS1, ARHGEF37, JOSD1, GNAO1, NDP, KCTD20, MACROH2A2, ASCC3, TRAPPC6B, RSBN1, NIPA1, C11orf24, WARS1, PEPD, FBH1, UBA1, DEFA4, ZNF774, C9orf40, DNALI1, GALNT1, KATNBL1, RNF138, SLC39A3, INTS7, TCTN3, DCTN3, OSGEP, TRUB2, CYTH2, IL3RA, ZNF605, DYRK2, AACS, RASA1, FBXO30, RAB14, HLA-DPA1, HIPK2, CDKN2C, XBP1, EIF4A1, CAPZA1, CDCA4, PRKDC, DYNLT1, MATCAP1, RASSF2, DYNC1LI2, ST6GALNAC1, CT45A3, GDAP1L1, REX1BD, PNOC, PSPH, PCYT2, SNX11, LYRM4, EI24, EMC1, CDC34, LTA4H, IMPDH2, OPRL1, AMFR, EEPD1, ATP1B3, CSTF3, NRP1, NID1, EXOSC10, ZNF724, HSPA4L, GTF3C3, CBS, SPICE1, NAP1L5, CDK2AP2, NOMO3, RPA1, SCAP, SLC22A17, TMEM128, PSMD2, FLNA, CDK4, CLN8, SPTBN4, TSPAN3, TGOLN2, RPS6KB2, BNIP3L, ATP5MC3, METTL9, SDF2, APLP2, IPO9, CPSF4, FRMD4B, TMEM156, NEK7, ALG9, PABPC1, SNRPD3, HSPA13, FXR1, CD320, MRPL34, SLC25A34, PTGFRN, HES1, ST6GALNAC4, COL4A1, SSR1, UBA2, USP4, TRAPPC12, SAE1, DCLK1, ZNF326, ABHD16A, GANAB, XRN2, NUDCD2, PSMD4, NSD3, GRM3, AGPAT1, XPO5, ZNF260, PCDH12, DESI2, EPHA2, PRPF38B, FN1, TRAF7, NVL, MRPS5, PLCG1, INTS9, RNF146, ZBTB5, CTNNA3, SLC11A2, MMP11, ZNF169, YIF1B, WIPI2, PLEKHO1, ADAMTS7, C2CD3, BRK1, HSPB1, HERPUD2, KAT2A, H3-3B, TPD52L1, SLX4, TRMT2A, RPL27, STIP1, DDX21, NUDT2, GNPTAB, SNX32, DAPK1, PNISR, MMAA, SMIM17, COX14, RBM4, RGMA, FAM229B, SSRP1, CAMK2B, CDT1, TMBIM6, ANKRD13C, EP400, ADGRG1, SPAAR, SPCS2, TPRKB, RAB33B, ZBED6, GSTO1, ZEB2, MYNN, RPL17, RACK1, PSMD10, VPS53, SPP1, EEF2, RAB3B, ECPAS, LIX1L, FAU, POLR1E, ATP6V1C1, OLFM2, HMGA1, SH3BP5L, MMAB, TRO, TIMM22, KDM5B, PHF3, NOL9, CAMKK1, CRY1, INPPL1, ABI1, SDF4, CLTRN, SIN3A, CD200, SRP14, SCAMP1, USP22, NONO, SAYSD1, CAPRIN1, NDRG1, CUL4A, LIMS1, TMPO, ACTR3, SLC35A4, NREP, TBC1D14, CAMK2D, TMEM74B, LSS, SCRIB, ADH5, SLC36A4, PPIA, KLHL18, MACF1, GNAS, SNX17, NOS1AP, LZTS2, RALA, AARSD1, AGPAT3, ATXN10, TP53TG3D, TRIM36, EED, KDELR2, SARAF, CRLF3, TMEM38B, FGF13, ARHGEF25, SNAI3, SLC30A9, NKG7, PDPK1, BCL11B, RHOA, CHD3, CFAP418, NUDT9, CKS2, DOCK9, MOSPD3, TM9SF2, LASP1, GNAI3, KAT6A, TSC2, ZNF397, HNRNPH1, PM20D2, ZNF275, PAPSS1, LZTR1, CRIP2, ZDHHC18, PLAGL1, GRIA2, DHX9, COX7A2L, ITGB1BP1, MANEA, PPP2R2A, MIER2, MTFP1, TSPAN14, RSL1D1, LRP2, PEG10, SULT1A3, BCR, BCDIN3D, ATXN7L3, RER1, LGMN, ZFAND3, GID8, ATG14, FAM120A, GIGYF1, MED28, UQCRFS1, FBXO10, CALR, PANK3, EIF4G1, SKIDA1, H2AC19, ZC2HC1A, DHX15, PCBP1, NAP1L3, IFT43, JPT1, ERG28, PSPN, OST4, CYYR1, SNAP91, GSTT1, MTRFR, KIF13A, CACNG4, SPACDR, FZD8, SEC24A, SCGB1D2, SLC24A3, FNTA, MAPK8IP2, ORAI2, G2E3, ERGIC2, RASA4B, LPCAT1, PHF6, ZBTB24, AMPD2, PPP2R1A, COL9A1, IGFBP2, UCP2, NNT, DNAJC1, MRPL3, GOLIM4, KCNG1, TCEAL9, NUDT5, MTR, DDX18, IFT57, CBX8, GOLGA7, RAD23B, TXNRD1, UPP1, RRP8, PPP3CB, OSTC, TMEM178B, SFXN5, SLC25A44, KDM3A, ARL6IP4, NPEPPS, CDYL, MACROH2A1, H2AZ1, ARRB1, PGBD3, TMEM154, HERC4, CLTA, AFDN, FGD5, CDK8, TRIM54, NAA40, CXXC1, SERPINA3, MAP2, TMPRSS3, PTRH2, TIA1, KCTD5, NANOS3, SFT2D2, NQO2, ZNF207, FXYD6, NABP2, SIAH2, RBM3, WNK1, EIF3H, SPATA2L, DOK4, BLTP2, UBC, CEP97, RDH14, ATF4, DARS1, AFAP1L1, SLC6A15, NEK9, FAM47E, HDDC3, DYNLT2B, TIGD3, LRRC4C, LAMA1, HNRNPA2B1, FDFT1, PDCD11, AP3B1, MRPL50, SLC39A6, FAM107B, HSPH1, PPAT, PRRC2A, RND1, CLK3, TMTC3, TRIM61, PURG, BAX, H2AJ, NFYA, HSF1, MTCL1, SH3GLB1, THYN1, KDM5C, SRPRA, CAPN5, SERBP1, NBPF12, CYB5R3, SNX2, GPM6A, LDHA, SETDB1, KLHL9, GTF2E2, FLCN, KDM2B, ARL6IP6, NAP1L4, GLG1, YIPF5, AGRN, TIMM21, LXN, ARHGEF18, THOP1, ABCB1, YWHAZ, NAV1, NUCKS1, VDAC2, H3-3A, RAF1, ATP2A2, WDR27, PTPA, ABHD17A, ZNRF1, GAS2L3, NAXE, SMARCE1, MSANTD3, ZNF768, MSMO1, EEF2K, MEX3A, CCT3, CYFIP1, BRAT1, MNT, TAGLN2, WDR48, MRPL21, DDX43, PCNP, AZU1, GLIS2, ARPC3, TPRG1L, ARVCF, SF3B1, HELZ2, AVEN, GZMH, TNFAIP1, MGRN1, BRD2, ANP32A, KLHL23, BHMT, PLOD1, SYT5, GMEB1, CCDC167, TRAM1, XRN1, NSA2, WDR3, TMEM185B, WDR82, RPS19, FASTKD5, CD69, EDC3, PGK1, DOCK1, TAP2, WDR70, MRPL47, KDM1A, PARVA, NUP188, LAMA4, GGH, FGD1, PPT2, SMIM14, NEDD8, TIMM13, SERP1, PFN1, SPART, RPS2, GSTA1, ETV6, HGF, HP, MCRIP1, GALNT15, TOP1, BCL2L13, MCCC1, PPID, DPYSL5, YWHAQ, THEMIS2, ANKRD44, SEC24C, SPEN, NTAQ1, RACGAP1, ZDHHC5, CCPG1, COX5A, TMX1, IRGQ, TMEM63B, WTIP, SMARCA5, SARM1, TRH, RHOT2, VASP, NMRK1, GUK1, KHDRBS1, TULP4, NIPSNAP3B, PPHLN1, NDEL1, MOB1B, RPS4Y1, SATB1, SIPA1L3, UBALD2, BOD1L1, FN3KRP, CTNNA2, B4GALNT3, POLRMT, KDM4A, GLRX3, VILL, SUPT5H, ARHGAP5, OXSR1, GULP1, SERPINE2, EEF1G, DESI1, DNAH10, AHCTF1, KCTD7, TARS1, GNG11, MANF, SMN1, RAMP2, PITHD1, CHRNA5, ITM2A, BEX2, DDAH2, MAPK8, OTUD7B, TTC5, HSPA1A, POMZP3, ZSCAN32, CXCL12, SNX19, LRRC42, PYCR1, RFK, KCNB2, ENPEP, DLL4, PRKACB, MCM7, BFAR, BST2, PANK4, MAGED4B, MTMR6, PPP1CB, SSBP2, OAF, SEMA6D, USP36, EFNA2, USP6NL, CNPY2, RTN4, ACTN4, WDR36, ELAVL2, EDN3, FBXO3, BHLHE22, ZNF689, TM4SF18, FAM204A, MED30, NHP2, PTPRH, TMEM11, SPINDOC, KIDINS220, VPS41, ULK3, PABIR2, DLEU7, ZBTB40, NUP133, MAP7D2, UBE2T, STRADB, ARAP3, BUD23, GSTA4, MT1M, COL1A1, SRSF4, NPM3, MED20, EIF4B, PIK3CA, TBC1D22B, PCBP2, ZBTB14, BOLA2B, SCN3B, NELFCD, CCT6A, IGHMBP2, MRFAP1L1, RNF216, PBK, SMNDC1, AP3D1, HSPA5, GLUL, ABR, RORA, POLR3D, C9orf72, AP1AR, B4GALT2, CLIC6, DNAJC5, SGPL1, ARGLU1, ARL5B, MAP1A, BCL2, VPS37D, E4F1, GOLPH3, HSD17B12, SEC23B, SLC16A2, HDLBP, ST6GAL1, SIRPB1, IKBKG, INF2, ARIH1, PDCD7, COPB2, ULK1, THEM6, GPR75, SELENOK, RRP7A, EIF4H, PARP1, SMG8, ACVRL1, KMT2A, RPL18, KHDC4, TMEM8B, PLGRKT, TMEM43, LINS1, MARS2, KDELR1, CABIN1, H2AZ2, PITPNM1, GIMAP6, TRAF4, TSNAX, PLIN1, EME2, HFE, ROR1, RBM42, RNF130, MMP15, ST3GAL1, ZNF718, SMCHD1, ELAVL4, ATP6V1H, RB1, SEPHS1, CSGALNACT2, VSIG10, BLOC1S2, CCDC88A, DGAT1, CCNY, MDFI, PRRC2B, RBM23, ARHGAP33, KLHL28, ITGA8, CADPS, RPS29, ZNF425, VEGFA, TSPAN17, PAICS, HSP90B1, RCBTB2, HYOU1, COPS5, TMEM259, SMU1, WDR13, HSPBP1, DCTN5, CS, MATR3, PPP2R5C, NEU1, DHCR7, RHBDL2, ZP3, PDS5B, ARAP2, SOCS6, RBM12B, EML5, MCF2L, ODC1, FDX1, SLC25A51, PIP4K2A, KLHDC3, NOL8, B3GAT1, XPOT, ATG9B, ST6GALNAC6, RRN3, CDCA7L, CDH24, ZMAT2, ZBTB11, GSTM1, SNRNP200, MTURN, TMSB15A, SZT2, SCARA3, TTC28, SLC10A5, OPA1, RBM14, MSH6, XAF1, STK40, SLC5A6, PHF20L1, DNAAF2, EIF4G2, APBB2, CPVL, C12orf57, HSBP1, ST18, LRCH2, HDHD5, RGS1, FCGR3B, ACO1, BRF1, PSME3IP1, HSPA8, ATG10, WDR33, PTK7, PRKCSH, RAPGEF2, CBX4, MLEC, ZNF649, PDZD4, CCNA2, ISLR2, DIABLO, PAK3, GABBR1, TANGO2, RBM39, TSEN2, TSC22D1, REPIN1, ATP5IF1, EWSR1, CCT5, GNPAT, SUB1, RDH11, PPP3R1, RADX, TMEM183A, IFITM3, CREBZF, NOTCH4, N4BP2L2, UBE2D3, PPP1R15B, VEZT, AZIN1, SLC29A4, SDC2, SOX2, SDHA, NINL, TSPAN12, GAPDH, NPIPB3, NME1, PRND, VIRMA, HPS3, VKORC1, TTC17, SIX3, TMBIM4, BEST1, SMPDL3A, VPS26C, VHL, ZNF175, TCF12, HBQ1, TMEM59, LMO7, COG5, ARSK, PACS2, AMPH, UCK2, BCLAF1, LGI2, GTF2F2, SLBP, ZNF384, TBCD, TP53, MRPL19, AP2S1, ENHO, ATP1B1, SURF1, CHORDC1, ATP1A1, NDUFA3, SRSF7, FKBP1C, HM13, CDON, EPS15, UBFD1, ZC3H11A, SYS1, TTBK1, PDS5A, VPS45, HEY1, ACTL6B, TNPO3, TNFRSF1A, FMC1-LUC7L2, TRABD, ZNF532, NOS3, SEMA3B, MARCKSL1, RPH3A, APEX1, EMC6, EAPP, G3BP1, ADCY5, MRPL54, DCAF12, RLF, FBXL6, TM7SF2, PANK2, TSLIG3B, APBB3, RSAD1, VWA5B2, POFUT2, SATB2, MSANTD4, PARP6, CKMT1A, ARF4, TLCD3B, DNAJA1, ANKRD54, BCL11A, GSTP1, ZNF22, ZNF706, HERC1, HPS4, MRPL37, OGG1, DR1, JAGN1, QKI, MAVS, RPGRIP1L, TRIM72, KLHL4, ASTN1, NCAPG, C1orf216, COX11, SDHD, HVCN1, OTOGL, SLAIN2, NOP56, SLC25A38, ZNF652, PEDS1, BMI1, FUBP1, TMEM132A, ITGB8, CPSF1, BCCIP, NECTIN2, PSMF1, RPL23, TTC19, AP1M1, SDHAF1, ASPSCR1, FAM89A, EIF1, PIP4P2, ZNF436, EEF1D, NUDCD1, FARP1, SAMTOR, ATP1B2, SUGT1, AURKAIP1, SUFU, TXNL1, FKBP11, CCDC186, KLF7, MZT2A, CDC26, MCF2L2, AADAT, ASNSD1, AMOTL1, PGAP6, PACC1, FTH1, ATP5PO, ZNF229, HECTD2, FAHD2A, LIN9, NUP98, MRPL18, PLA2G12A, JKAMP, METTL13, RPIA, SAMD1, CIAO2B, C19orf25, CBX2, ZKSCAN4, ZNF74, LMAN2L, GNG2, TLCD3A, PER2, ATF1, CRYZ, TERF2IP, ACADSB, XPO1, SRSF10, APCDD1, SART3, PSMD3, ZFP1, NECAP1, PPP1R15A, C12orf76, PADI4, ZFC3H1, RDX, DDOST, COX10, RNF152, DDX51, APLN, NUP153, SEPTIN4, ATP6V1E1, ASCC1, OAZ2, GABPB1, IDH3G, SURF4, C15orf61, FAM161B, LYPD5, TSPOAP1, DYNC1LI1, LRRN1, UBE2L3, PDCD2, PDE1B, PSMD7, CFAP410, RALY, MFAP1, EIF2S1, NOTCH2, RPS20, IARS1, TST, SLC67A1, FLNB, SEPTIN11, SLC37A4, PDGFC, FIG4, EID2B, GRINA, PEBP1, CDH2, NCAM2, ADH1B, AATF, EEF1A1, HNRNPK, MYL6, TGM2, ADGRB3, PNRC2, C15orf40, EFNA3, OGT, PLEKHA5, KANSL2, POP4, MCM3, LRRC73, APAF1, MCPH1, TUBGCP4, MAP7D1, MPLKIP, GNB4, SYTL1, HES4, ZNF45, MTHFD1, ORC5, SPTLC1, TUG1, RIOK2, KIF2C, PRKAB1, RPL13A, TFDP2, NUP205, CAAP1, EPHB2, MICOS10, USB1, RBBP4, RAPGEF1, MEIS3, WIPF3, MRPS18C, LIN7B, SPTBN1, DDHD2, PIGF, MARCHF7, BTBD17, APBB1, MMP2, POGLUT1, SPRY3, TTYH1, DCAF16, PICALM, MYBL1, VRK2, MYO15A, DEFA1, ARFGAP1, TTYH3, CNBP, THAP11, KCNJ8, EVL, ERGIC1, PTPRU, MAGED2, KLRC3, TMEM63A, CCT2, KCTD21, NUP35, SEMA3A, SLC25A26, OBSL1, TECR, CCDC82, LINGO1, EDF1, ALG5, ZNF641, ZNF738, GSPT1, RPS23, TTC38, SSR2, PRMT2, PLPPR1, EFNB1, GPM6B, MAP3K12, SLC31A2, SCYL2, PNO1, PYCR3, USP9Y, NUDT21, AGAP1, ZNF638, SDF2L1, CYB5A, ZDHHC16, LPAR1, HNRNPF, SELENOF, PHYHIPL, ZBED5, PEX5L, OAS2, CHCHD3, RIC8A, TCERG1, SCGN, ACTG1, COPE, TTC9C, PCDHA4, RPN1, TAGLN3, RHBDL3, PURA, SEPTIN5, FMNL2, PDIA4, RAD21, HNRNPD, CDC42BPG, HEXIM1, NCAN, NACA, TRAFD1, AKAP8L, CKAP4, DDX24, CLK1, INTS12, FGD3, ACTR10, RPL27A, MKNK2, LRRC41, BEX4, DNAJC18, B4GALT7, OXLD1, TM7SF3, RTN1, USP3, UBTF, RPS24, MRI1, SERTM1, TPP2, OSCP1, PPP1CC, NUTM2D, SPESP1, CENPP, LRRTM4, MTO1, STRN3, CRIPTO, WDR6, M6PR, DCAF1, PPP1R2B, SRI, PAPOLA, FYTTD1, AP2M1, RPL30, OPHN1, VOPP1, KIAA1755, GPRASP3, ACR, IFIH1, SIPA1L2, TMEM50A, POMGNT2, CHLSN, LEPROTL1, GSTM3, CHN2, CSTF2T, NKD2, ADAM17, SLC9B2, JMJD6, YIPF3, POLR2G, CKS1B, SVBP, MIGA1, PHC3, MAU2, NHSL1, DCAF10, CNN3, GFAP, KLK7, STK17A, ORAI1, SMARCA2, TFCP2, NPIPB15, NUP160, LGALSL, TCAP, ZNF518B, YKT6, COL1A2, CEP350, RALGDS, RYR2, DHRS7, ERGIC3, PEMT, MSH2, MAP2K2, PTPN9, COASY, CHMP2A, DST, DDAH1, MPHOSPH6, MRS2, PSMA1, DROSHA, ZNF280B, JRKL, LAMC1, TRMU, CCDC152, RPL31, EXT2, CENPT, ITGAV, LRRC75A, PET100, ZFTRAF1, PPP1R2, ZNF629
